Paper: PMC8485924
Gene lists read by software from the paper's tables and supplementary files (Rummagene). Names were converted to human gene symbols, whatever the organism studied; row order is not kept.

Column: jir-14-4969.nxml--Name; jir-14-4969.nxml--Primer_Name
Caption: genes between ccRCC and normal renal tissue samples. The primers used are shown in **Table 4**  The Primer of Seven GenesNUP93DDX60ST8SIA4IFI44ST3GAL5TDRD7C1S
Genes (7): ST8SIA4, C1S, TDRD7, IFI44, NUP93, ST3GAL5, DDX60
